Paper: PMC11238093
Gene lists read by software from the paper's tables and supplementary files (Rummagene). Names were converted to human gene symbols, whatever the organism studied; row order is not kept.

Column: v1.xml-Table_3-Gene
Genes (15): APC ARID1A ARID2 ATM BAP1 BRAF IDH1 KMT2C KMT2D KRAS PBRM1 PIK3CA RNF43 SMAD4 TP53
